Paper: PMC5725965
Source: Rummagene, which extracts columns of genes from supplementary tables. Genes are given as human symbols even where the study used another organism, and not in the table's order.

Column: v1.xml-TABLE-Case
Genes (10): C12orf57, C2, C3, C4A, C5, C6, C7, C9, PLAC8, SUPT20H
